Paper: PMC9203933 (part 1 of 5)
Source: Rummagene, which extracts columns of genes from supplementary tables. Genes are given as human symbols even where the study used another organism, and not in the table's order.

Column: NIHMS1794783-supplement-Supplementary_Data_5.xlsx-van_der_Harst_Peak2Gene_links-Unnamed_7
Caption: subset of variants (+/− 50 bp) overlapping both shared and marker peaks (Figure 4b, **Supplementary Data 5**)  Supplementary Data 5. CAD GWAS variants overlapping coronary artery snATAC-seq accessible chromatin sites
Genes (262): ABHD15, ABHD2, ABI2, ACAN, ACLY, ACYP1, ADAMTS7, ADAR, ADAT1, ADORA2A, AGT, ARHGAP10, ARHGAP9, ARHGEF25, ARHGEF26, ARL8A, ARMC8, ATN1, ATOH8, ATP2B1, ATP6V0A2, ATP8B2, ATXN2, AXL, B3GNT8, B9D2, BACH1, BCAP29, BCAR1, BMP1, BTBD10, C11orf58, C19orf38, C1R, C1RL, C1S, C1orf122, C1orf198, C3orf62, CALCRL, CAPG, CARM1, CBR4, CCDC92, CCDC97, CCNL1, CCT8, CD40, CEACAM21, CEP95, CFDP1, CH25H, CHST6, CNNM2, COG2, COL17A1, COL4A1, COL4A2, COLGALT1, COPRS, COPS8, CORO6, COXFA4L2, CPNE2, CPNE5, CSE1L, CTSA, CTSH, CYP2S1, CYTH3, DAB2IP, DAG1, DAGLB, DBR1, DCTN2, DDX5, DHX36, DMPK, DMTN, DMWD, DPH1, DTX3, EDNRA, EIF2B2, EIF6, ELL, ELMOD3, ESYT3, EXOC3L2, EXOSC5, FAM117B, FAM220A, FCHO1, FES, FGD5, FHL3, FKBP5, FKBP8, FLT1, FN1, FOS, FOXC1, FURIN, GABARAPL2, GDPD5, GGCX, GGT1, GGT5, GGT7, GHDC, GOSR2, GPR162, GPX1, GSS, GUCD1, HAPLN3, HAX1, HDDC3, HERPUD1, HIC1, HNRNPUL1, HOPX, IFIT1, IFIT2, IFIT3, INSL3, INTS10, IPO9, IRF2BP1, ISYNA1, JDP2, KANK2, KARS1, KCNE2, KCNK5, LAMB2, LIPA, LMOD1, LOX, LPL, LRRC23, LRRC25, LRRC75B, LTN1, MAP1LC3A, MAP1S, MAP3K1, MAP3K11, MAP3K7CL, MAP4, MAP6, MAP9, MARK4, MAT2A, MCF2L, MFGE8, MILR1, MLH3, MMP24, MMP9, MORF4L1, MRAS, MRPL9, MRPS6, NOS3, NUDT18, NUP93, ODAD4, OPA3, P3H3, PARP12, PCGF6, PDE4C, PECAM1, PGF, PGLS, PHYHIP, PIP4K2C, PIWIL2, PLCG2, PLEKHG1, PLPPR2, PLTP, POLR3D, PPARD, PRELID3B, PREX1, PROCR, PTPN7, RAC1, RCCD1, REEP4, REST, RGL3, RNPEP, RORC, RPL10A, RPS6KL1, RSPRY1, RWDD2B, SEMA5A, SERPINH1, SERTAD4, SHE, SHISA4, SIX5, SLC12A5, SLC22A2, SLC22A3, SLC26A4, SLC39A14, SLK, SMAD3, SMG6, SNF8, SNX21, SOX6, SPECC1L, SPSB2, SUSD2, SV2B, TCF21, TCTA, TDRD10, TDRKH, TEAD3, TERF2IP, TFPI, TGFB1, TGOLN2, THEM5, TIMM17A, TIMM9, TMED10, TMEM150A, TMEM231, TMEM59L, TNFRSF14, TNNC2, TNS1, TPM3, TRIB1, TRPC4AP, TSPAN2, TWIST1, UBA52, UBAP2L, UBE2Q1, UNC45A, USP16, VAMP5, VAMP8, VEZT, WDR12, WEE1, WFDC3, ZC2HC1C, ZEB2, ZFP1, ZNF335, ZNF664, ZNF831

Column: NIHMS1794783-supplement-Supplementary_Data_5.xlsx-Koyama_Peak2Gene_links-Unnamed_7
Genes (252): ABCA1, ABHD15, ABHD2, ABI2, ACAN, ACLY, ACTR2, ACYP1, ADAMTS7, ADAT1, ADORA2A, AGT, AMT, AMZ2, ANAPC1, ARHGAP10, ARHGAP9, ARHGEF25, ARHGEF26, ARL8A, ARMC8, ATN1, ATOH8, ATP2B1, ATP8B2, BACH1, BAG5, BCAP29, BCAR1, BTBD10, C11orf58, C19orf38, C1R, C1RL, C1S, C1orf122, C1orf198, C2CD2L, C3orf62, CAMK1D, CAPG, CARM1, CBR4, CCNL1, CCT8, CD40, CENATAC, CEP20, CEP95, CFDP1, CH25H, CHCHD2, CHST6, CKB, CLOCK, CNNM2, COG2, COL4A1, COL4A2, COLGALT1, COPRS, COPS8, CORO6, COXFA4L2, CPSF7, CSE1L, CTSA, CTSH, CYP46A1, DAB2IP, DAG1, DAGLA, DBR1, DCTN2, DDX5, DHTKD1, DHX36, DHX38, DNAJC5, DPH1, DTX3, EDNRA, EHBP1, EIF2B2, EIF6, EME2, ESYT3, FAM117B, FAM20A, FBLN7, FCHO1, FES, FHL3, FN1, FOS, FRMD4B, GABARAPL2, GDPD5, GEM, GGCX, GGT1, GGT5, GGT7, GHDC, GINM1, GPR162, GPX1, GUCD1, H2AX, HAPLN3, HAX1, HDDC3, HIC1, HIPK1, HOPX, IFIT1, IFIT2, IFIT3, INSL3, IPO9, ISLR, JDP2, KANK2, KARS1, KCTD9, KLC1, KLHDC8B, LAMB2, LIPA, LKAAEAR1, LMOD1, LOXL1, LRRC10B, LRRC23, LRRC75B, LTN1, MAD2L1BP, MAP1S, MAP3K7CL, MAP6, MARK3, MAT2A, MCU, MERTK, MFGE8, MILR1, MLH3, MMAB, MMP24, MMP9, MORF4L1, MRAS, MRPL9, MTHFSD, MYH11, NDE1, NIPSNAP3B, NUDT5, NUPR2, OAF, ODAD4, OPRL1, OSM, P3H3, PCGF6, PDLIM3, PECAM1, PGF, PGLS, PIP4K2C, PLCG2, PLTP, PMFBP1, PPIL4, PRDM16, PRELID3B, PREX1, PRKAR1A, PROCR, PRPF6, PTPN22, PTPN7, RCCD1, REST, RGS19, RHOA, RNF215, RNPEP, RORC, RPS6KL1, RWDD2B, SAMD10, SEMA5A, SERPINH1, SHE, SHISA4, SLC12A5, SLC26A4, SMAD3, SMG6, SNX21, SORBS2, SOX18, SOX6, SPECC1L, SPSB2, SRD5A3, STOML1, SUSD2, SV2B, TCEA2, TCF21, TCTA, TDRD10, TDRKH, TERF2IP, TGOLN2, THEM5, TIMM17A, TIMM9, TLCD5, TMED10, TMEM150A, TMEM17, TMEM204, TMEM216, TMEM231, TMEM87B, TNNC2, TNS1, TPD52L2, TRMT61A, TRPC4AP, TWIST1, UBAP2L, UNC45A, USP16, VAMP5, VAMP8, VEZT, VWCE, WDR12, WEE1, WFDC3, XPO5, ZC2HC1C, ZC3H12D, ZFP1, ZFYVE21, ZNF335, ZNF512B, ZNF831

Column: NIHMS1794783-supplement-Supplementary_Data_1.xlsx-Endothelial-Unnamed_4
Caption: all cell types, which revealed both cell identity and/or disease response genes (Figure 2a, **Supplementary Data 1**)  Supplementary Data 1. Top coronary artery cell type snATAC marker peaks and genes
Genes (383): ABHD16B, ABLIM1, ABLIM3, ABO, ACE, ACE2, ACKR1, ACKR5, ACR, ACSL5, ACVRL1, ADAM15, ADCY4, ADGRF5, ADGRG1, ADGRG3, ADGRL4, ADM5, AFAP1L1, AFDN, AGPAT2, AIF1L, AIPL1, ALPL, ANGPTL8, ANKRD33, ANKRD65, APLNR, AQP5, ARAP3, ARHGAP31, ARHGEF15, ARSA, BAALC, BCL6B, BDKRB1, BDKRB2, BMX, BOK, BST2, BTBD17, BTD, BTNL2, BTNL9, C11orf91, C1orf210, C20orf204, C2CD4B, C5orf63, C6orf15, C8orf74, CACNG6, CACNG8, CALCRL, CARD10, CASKIN2, CASP10, CAVIN2, CCDC17, CCL14, CCL16, CCM2L, CD300LG, CD59, CD79B, CDA, CDC45, CDC50B, CDH5, CDSN, CEACAM16, CELA3B, CELSR1, CHAD, CIDEB, CIMIP4, CLDN5, CLEC14A, CLEC9A, CMIP, CNDP1, CNTNAP3B, COL17A1, CPAMD8, CPLX1, CPSF4L, CPT1C, CRCT1, CRTAC1, CRYBA4, CSF3, CUZD1, CXCL17, CYB561, CYYR1, DHH, DIPK1B, DIPK2B, DLL4, DNAJB8, DOC2B, DOCK9, DPRX, DUSP5, ECSCR, EFNA1, EFNB2, EGFL7, EGFL8, ELK3, EMP1, EPHA4, EPHB4, ERLN, ESAM, EXOC3L2, F2RL3, F7, FABP4, FAM107A, FAM110D, FAM124B, FAM167B, FAM89A, FATE1, FBXO39, FCN2, FGD5, FGF21, FGR, FKBP1A, FLI1, FLT1, FLT4, FNDC11, FOXI2, FUT1, FUT2, FUT7, GABRD, GARRE1, GATA2, GDF3, GFOD2, GH1, GIMAP1, GIMAP1-GIMAP5, GIMAP4, GIMAP5, GIMAP6, GIMAP7, GIMAP8, GJC2, GJC3, GPIHBP1, GPR143, GPR146, GPR4, GUCA2A, HDGFL3, HEPACAM, HEPN1, HHEX, HID1, HOXA2, HOXA3, HOXA4, HOXD1, HOXD3, HOXD8, HOXD9, HSPA12B, HTR5A, HYAL2, ICAM1, ICAM2, ICAM4, ICAM5, ID1, IFI27, IGF2BP1, IGSF23, ISM2, ITGA5, ITGA6, ITGB4, IZUMO1, JAG2, JAM2, JCAD, KCNJ1, KCNN3, KCNN4, KDR, KIF25, KIF26A, KISS1, KRT10, KRT24, KRT28, LCK, LCN10, LCN15, LCN6, LCN8, LCNL1, LDB2, LDLRAD2, LIMS2, LIPE, LMO2, LMTK1, LRCOL1, LRG1, LSG1, LTB4R, MAB21L4, MALL, MANSC1, MBD3L3, MCF2L, MECOM, MEOX1, MFNG, MMP15, MOBP, MPZL2, MRRF, MUC2, MYBBP1A, MYCN, MYCT1, NDRG4, NDUFA8, NEU2, NHERF2, NKX6-3, NOS3, NOSTRIN, NOTCH1, NOVA2, NPDC1, NR5A2, NRARP, NRN1, NTHL1, NUDT14, OBP2B, OCIAD2, ODF4, OLFM1, OTC, OTOP3, PALM, PALMD, PCDH1, PCDH12, PCDH17, PCDHB3, PDGFB, PECAM1, PHOSPHO1, PIK3R3, PITPNM3, PKN3, PKP1, PLA1A, PLAT, PLCG2, PLEKHG1, PLIN5, PLPP2, PLVAP, PODXL, PPP1R16B, PROCR, PRR29, PRXL2A, PSORS1C1, PTGDS, PTPRB, PTPRR, PVALEF, PZP, RAMP2, RAMP3, RASGRF2, RASSF10, RBP5, RBP7, RFPL3, RIPK3, ROBO3, ROBO4, RP1L1, RPH3AL, S1PR1, SAP30BP, SBK2, SBK3, SCGB3A1, SCN1B, SCN4A, SCNN1B, SDCBP2, SELE, SELP, SEMA3F, SEMA3G, SEMA6B, SH2D3C, SH3BGRL2, SH3BP4, SHANK3, SHE, SHROOM1, SHROOM4, SIN3B, SLC12A9, SLC16A13, SLC16A5, SLC35G2, SLC52A3, SLC60A1, SLCO2A1, SMAD1, SMAGP, SNCG, SNRK, SNTG2, SOX17, SOX18, SOX7, SP6, SPATA31A3, SPDYE6, SPNS2, SSTR1, STARD3, STARD8, STC1, TACR1, TAL1, TAMALIN, TAOK2, TBX1, TCAP, TCEA2, TCF15, TCIM, TDRD10, TDRP, TEK, TFF3, THSD1, TIE1, TIPE1, TM4SF1, TM6SF1, TMC7, TMCC3, TMEM204, TMEM233, TMEM278, TMIGD1, TNFRSF10A, TNFRSF10C, TNFRSF10D, TNFRSF4, TRIM28, TSPAN1, TTLL2, TUSC2, VSIG2, VWA1, VWF, XAF1, ZNF512B, ZNF521, ZNF750, ZNG1E, ZSCAN1, ZSCAN10

Column: NIHMS1794783-supplement-Supplementary_Data_1.xlsx-Fibroblast-Unnamed_4
Genes (335): ABCA10, ABCA6, ABCA8, ABCA9, ABCC2, ABCC9, ABI3BP, ACE2, ACVRL1, ADAMTS15, ADAMTS5, ADAMTSL2, ADCY3, ADCYAP1R1, ADGRD1, ADGRG4, ADH1B, ADRA1A, AFP, AKR1B10, AKR1B15, ALKAL2, ALPL, AOX1, APLNR, APOD, AQP2, ARSI, ASAP3, BCL2L10, BDKRB1, BDKRB2, BICC1, BMPER, BNC2, BOC, BPI, C1R, C1orf21, C20orf141, C3, C5orf58, C6, C6orf132, C7, CAMP, CCBE1, CCKAR, CCL26, CCN6, CCR7, CD248, CDA, CDC7, CDH5, CDO1, CDON, CDRT4, CES1, CFD, CFH, CHI3L1, CHRDL1, CHRNA4, CILP, CLCA1, CLDN11, CLEC11A, CLIC6, CMKLR2, CNTFR, COL4A4, COL5A3, COL6A3, COL6A6, COLEC12, COLGALT2, COMP, CORO2B, CPA1, CPB1, CPT1C, CRCP, CRISPLD2, CXCL14, CYB561, CYGB, CYP1B1, CYP2D6, CYP4B1, CYP4F12, CYTL1, DACT2, DCLK1, DCN, DDR2, DENND2A, DIO3, DNM1, DRAM1, DTX1, EBF2, EBF3, EDNRB, ELANE, EMP1, EPCIP, EPHB2, EPYC, EXOC3L4, F3, FAIM2, FAM163B, FAM170B, FAM43B, FBLN1, FBLN2, FBN1, FGF7, FLRT2, FOXP2, FYN, G0S2, GALNT15, GALNTL5, GAS1, GAS7, GASK1A, GFPT2, GLI3, GLIS1, GLP2R, GNA14, GPR153, GPX3, HAS1, HAS2, HBG1, HHIPL1, HIC1, HMCN2, HP, HRNR, HSD11B1, HTRA3, IGDCC4, IGF1, IGFBP4, IGSF10, IL16, IL17D, IL9, INSYN1, ISM1, KCND1, KCNK1, KCTD19, KERA, KIAA2012, KREMEN1, KRT12, KRT24, KRT27, KRT28, KRT32, KRT38, KRT6A, KRT75, KRT82, LAMA2, LAMA4, LAMB1, LARP6, LBP, LCNL1, LGR4, LMO3, LONRF2, LPCAT2, LRIT1, LRIT2, LRRC61, LRRN4CL, LUM, LVRN, MAP1LC3C, MATN2, MED9, MEOX2, MFAP5, MGP, MGST1, MLH3, MMP17, MMP2, MRAP, MROH2B, MRPL23, MSX1, MUSK, MYMK, MYOC, NAT14, NAV3, NEGR1, NGF, NKD2, NLE1, NPY1R, NPY5R, NR2F1, NUGGC, OAF, OR13C5, OR8B12, P2RX2, PALM, PAMR1, PCSK1, PCSK6, PCTP, PDE10A, PDPN, PGA5, PHGDH, PI16, PID1, PKP2, PLA2G2A, PLA2G2D, PLAC9, PLCXD3, PLEKHA6, PLEKHG7, PLET1, PODN, PPIP5K1, PRCD, PRKAG3, PRTN3, PTGES, PTGFR, PTGFRN, PTPN20, PTX3, RADIL, RAET1E, RAI2, RCVRN, RDH8, RFPL4B, RFTN1, RIBC2, RIN1, ROBO4, RPS17, RSPO3, RXRG, S1PR2, SAMD11, SARDH, SCARA3, SCARA5, SEMA6A, SERPINA3, SERPINA4, SERPINA5, SERPINA6, SERPINE2, SERPINF1, SFRP1, SFRP2, SH2D2A, SH3PXD2B, SHC2, SHC3, SIX1, SLAMF9, SLC10A6, SLC15A5, SLC1A7, SLC39A2, SLC7A14, SLC7A4, SLIT2, SMIM23, SMTNL2, SOX9, SPATA12, SPINK13, SPINK6, SPOCK1, SPON1, SRPX, SRPX2, ST3GAL4, STON2, SULT1A2, SVEP1, SYN3, SYTL4, TBX15, TCF23, TGFBR3, TGM5, THEM5, TIAM1, TKTL2, TMC3, TMEM100, TMEM150C, TMEM239, TMEM45A, TNFAIP2, TNFAIP6, TNNT3, TNS4, TNXB, TRIM43, TRPV3, TSHZ2, TUB, TWIST2, UAP1, UBXN1, VASH2, VEGFD, VIT, VWCE, WNT5A, WNT9A, WT1, XKR3, ZNF423, ZNF521

Column: NIHMS1794783-supplement-Supplementary_Data_1.xlsx-Macrophage-Unnamed_4
Genes (1261): A4GNT, ABCG1, ABHD12, ABHD12B, ABI3, ACKR5, ACP2, ACP5, ACRBP, ACSL1, ACTL9, ACVRL1, ACY3, ADA2, ADAM28, ADAM8, ADAMDEC1, ADAP1, ADAP2, ADCY4, ADCY7, ADGB, ADGRE1, ADGRE2, ADGRE3, ADORA2B, ADORA3, ADPRH, ADRB2, AGR2, AGRP, AICDA, AIF1, AIFM3, AIM2, AKR1A1, ALOX15B, ALOX5, ALOX5AP, AMPD3, ANKRD13D, ANKRD22, ANKRD33, ANKRD62, ANKRD66, ANPEP, AOAH, AOC1, AP1B1, AP1G2, AP1S2, AP2A2, APBB1IP, APLP2, APOBEC1, APOBEC3A_B, APOBR, APOC1, APOC2, APOC4, APOO, AQP12A, AQP9, ARHGAP18, ARHGAP22, ARHGAP25, ARHGAP27, ARHGAP30, ARHGAP45, ARHGDIB, ARL11, ARL5C, ARMC9, ARMH1, ARPIN, ARRB1, ASB11, ASCL2, ASCL4, ASGR1, ASGR2, ASPHD2, ASPRV1, ATP4B, ATP6V0D2, ATP6V1G3, AUNIP, AVPR2, B3GNT3, B3GNT5, B3GNT7, BCAT1, BCL11A, BCL2A1, BCO2, BEGAIN, BEST1, BID, BIN2, BLM, BLNK, BLOC1S6, BLTP3A, BLVRA, BMP2K, BTN1A1, C10orf71, C10orf95, C11orf42, C17orf107, C19orf84, C1QA, C1QB, C1QC, C1orf116, C1orf162, C22orf42, C2orf80, C3AR1, C3orf22, C4BPA, C5AR1, C5AR2, C7orf57, C9orf152, CA2, CABP4, CALHM3, CALHM6, CAMP, CAPNS2, CARD11, CARD18, CASP1, CASP10, CASR, CASS4, CATIP, CBFA2T3, CCDC121, CCDC152, CCDC170, CCDC200, CCL1, CCL14, CCL18, CCL23, CCL24, CCL25, CCL3, CCL3L1, CCL3L3, CCL4L1, CCL4L2, CCL7, CCM2L, CCR1, CCR2, CCR3, CCR5, CCRL2, CD101, CD14, CD163, CD163L1, CD19, CD1A, CD1B, CD1C, CD1E, CD200R1, CD200R1L, CD207, CD209, CD22, CD244, CD274, CD300A, CD300C, CD300E, CD300LB, CD300LD, CD300LF, CD302, CD33, CD3E, CD4, CD48, CD5, CD52, CD55, CD5L, CD6, CD69, CD70, CD72, CD74, CD80, CD83, CD84, CD86, CD93, CDCP1, CDH23, CDH26, CEACAM1, CEACAM18, CEACAM21, CEACAM3, CEACAM4, CEBPA, CEBPE, CELA1, CELA3A, CFAP45, CFAP61, CFAP73, CFD, CFP, CHI3L2, CHID1, CHKA, CHRNA6, CHRNG, CHST13, CIDEB, CIITA, CIMAP1B, CIROZ, CKAP2L, CLDN19, CLDN4, CLDN9, CLEC10A, CLEC12A, CLEC12B, CLEC17A, CLEC19A, CLEC1A, CLEC1B, CLEC2B, CLEC4A, CLEC4D, CLEC4E, CLEC4F, CLEC4G, CLEC4M, CLEC5A, CLEC6A, CLEC7A, CLEC9A, CLN3, CLPB, CLRN3, CLUL1, CMTM2, CMTM6, CMTM7, CNMD, CNPY3, CNR2, COLEC12, COLGALT1, CORO1A, CORO2A, COTL1, COX4I1, COX8C, COXFA4L3, CPM, CPVL, CR1, CREBL2, CREG1, CREG2, CRHBP, CRTAM, CRYBA4, CRYBB1, CRYBG1, CSF1R, CSF2RB, CSF3R, CSK, CST11, CST3, CTAG2, CTAGE15, CTLA4, CTRC, CTSA, CTSB, CTSC, CTSD, CTSE, CTSK, CTSL, CTSS, CTSZ, CTU2, CUX2, CX3CR1, CXCL10, CXCL16, CXCL3, CXCL8, CXCL9, CXCR2, CXCR4, CXorf65, CYBA, CYBB, CYP1B1, CYRIA, CYRIB, CYSLTR2, CYTH1, CYTH4, CYTIP, DAB2, DAGLB, DAPK1, DAPP1, DCANP1, DCSTAMP, DCTN4, DDI2, DEF6, DEF8, DEFB136, DENND2D, DENND4B, DEPDC7, DGUOK, DHRS4L2, DHRS9, DHX34, DHX57, DIP2A, DISC1, DLEU7, DMXL2, DNAAF9, DNAH17, DNASE2B, DNMT3L, DOCK8, DOK2, DPEP2, DPEP2NB, DPYS, DRAM2, DSC2, DTHD1, DUS2, DUSP10, DUSP12, DUSP22, DYRK4, EBI3, EDDM3A, EDDM3B, EFHD2, ELFN2, EMB, EPB41L3, ETV3L, ETV5, EVI2A, EVI2B, F11R, F13A1, FABP5, FAM110A, FAM111B, FAM124B, FAM131B, FAM177B, FAM180B, FAM187B, FAM209B, FAM20A, FAM53B, FAM78A, FAR2, FBXO41, FCAMR, FCAR, FCER1A, FCER1G, FCER2, FCGBP, FCGR2A, FCGR2B, FCGR3A, FCGR3B, FCGRT, FCHO1, FCMR, FCN1, FCN3, FCRL1, FCRLB, FECH, FERMT3, FFAR1, FFAR2, FFAR3, FFAR4, FGD2, FGL2, FGR, FHAD1, FIGLA, FKBP15, FKBP6, FLI1, FLT3, FLVCR2, FMN1, FMNL1, FNDC10, FOLR1, FOLR2, FOXR1, FOXRED2, FPR1, FPR2, FPR3, FRAT1, FRMD4B, FSD1, FTH1, FTL, FUT7, FXYD2, FXYD5, FXYD6, FXYD6-FXYD2, FYB1, GAPT, GAS2L3, GAS7, GCM2, GCNT2, GCSAM, GDF15, GDF3, GDPD1, GFRA4, GHRH, GHRL, GIMAP1, GIMAP1-GIMAP5, GIMAP2, GIMAP4, GIMAP5, GIMAP6, GIMAP7, GIMAP8, GK, GNA15, GNAI3, GNAT2, GNG2, GNGT2, GOT1L1, GPAT3, GPIHBP1, GPR132, GPR137B, GPR141, GPR152, GPR171, GPR18, GPR183, GPR33, GPR55, GPR65, GPR87, GPRIN3, GPX1, GRAMD1B, GRAMD4, GRK1, GRK2, GRK3, GRPR, GSDMD, GSTK1, GUCY2C, GUCY2D, H1-5, H1-7, H2BC9, H3-5, H3C11, H3C7, H4C13, H4C6, H4C7, HAMP, HCAR1, HCAR2, HCAR3, HCK, HCLS1, HCRT, HCST, HEATR3, HENMT1, HEXA, HGD, HHEX, HK3, HLA-DMB, HLA-DOA, HLA-DOB, HLA-DPA1, HLA-DPB1, HLA-DQA1, HLA-DQA2, HLA-DQB1, HLA-DQB2, HLA-DRA, HLA-DRB1, HLA-DRB5, HMOX1, HOXA1, HOXA7, HOXB5, HPN, HPSE, HS3ST1, HS3ST3B1, HSH2D, HSPBAP1, HTR7, HVCN1, ICAM1, ICAM5, IFI30, IFI44, IFNA10, IFNA13, IFNA2, IFNA4, IFNAR2, IFNE, IFNGR1, IFNGR2, IFNLR1, IFNW1, IGFL3, IGLON5, IGSF21, IGSF23, IGSF6, IHO1, IKZF1, IL10, IL10RA, IL10RB, IL17C, IL17RA, IL18, IL18RAP, IL19, IL1A, IL1B, IL1RN, IL20, IL21R, IL22RA2, IL27, IL27RA, IL2RA, IL2RG, IL38, IL40, IL4I1, ILDR1, INPP4A, INPP5D, IPCEF1, IQGAP2, IQGAP3, IQSEC3, IRAG2, IRAK3, IRF4, IRF5, IRF8, IRGC, ITGA4, ITGAD, ITGAL, ITGAM, ITGAX, ITGB2, ITPRIPL2, JAML, JPH4, KAT8, KCNC3, KCNE1, KCNE3, KCNG2, KCNH4, KCNJ5, KCNK13, KCNN4, KCTD12, KCTD17, KIAA0513, KIAA0930, KIR2DL1, KIR2DL4, KIR3DL3, KLHDC7B, KLHL33, KLHL6, KLK10, KLRC4, KLRC4-KLRK1, KLRK1, KMO, KNSTRN, KRT13, KRT36, KRTAP10-3, KRTAP10-4, KRTAP16-1, KRTAP29-1, KRTAP4-11, KRTAP4-2, KRTAP4-5, KRTAP4-9, KRTAP5-1, KYNU, LAIR1, LAMP1, LAPTM5, LAT2, LCP1, LCP2, LFNG, LGALS12, LGALS2, LGALS9, LGMN, LHX2, LILRA1, LILRA2, LILRA4, LILRA5, LILRA6, LILRB1, LILRB2, LILRB3, LILRB4, LILRB5, LIM2, LIPN, LMO2, LPAR5, LPCAT1, LPL, LRG1, LRRC25, LRRC3, LRRC37A, LRRC63, LSM10, LST1, LTA, LTB, LTB4R, LTF, LY6G6C, LY6H, LY86, LY9, LYL1, LYN, LYPD2, LYPLA1, LYVE1, LYZ, M1AP, MACC1, MACROH2A1, MAF, MAFB, MAG, MANBA, MAPK15, MARCO, MBD3L5, MBP, MCEMP1, MCF2L2, MCM5, ME2, MED11, MED12L, MED18, MEFV, MEPE, MERTK, METTL22, METTL9, MFNG, MFSD2A, MGAM, MILR1, MIS18BP1, MLNR, MLXIPL, MMP10, MMP12, MMP13, MMP8, MMP9, MNDA, MOB1A, MOB1B, MORN3, MPEG1, MPIG6B, MPZ, MPZL2, MPZL3, MR1, MRC1, MRO, MS4A1, MS4A12, MS4A13, MS4A14, MS4A15, MS4A4A, MS4A5, MS4A6A, MS4A6E, MS4A7, MSR1, MT1F, MTMR6, MTSS1, MUC13, MUC6, MVB12B, MX2, MYBPC2, MYBPH, MYCL, MYLK3, MYO1A, MYO1F, MYO1G, MYO5A, NAGK, NAT9, NCF2, NCF4, NCKAP1L, NCMAP, NCR1, NCR3, NCSTN, NECTIN4, NEFH, NEURL2, NEUROG3, NFAM1, NFE2, NFE2L3, NFKBID, NHLH1, NIBAN3, NKAPL, NKG7, NKX6-3, NLRC4, NLRP12, NLRP3, NLRP6, NOD2, NPIPB3, NR1H2, NRROS, NSFL1C, NSL1, NSMCE2, NSUN7, NUAK2, NUDT1, NUP62, OAS1, OCSTAMP, ODAPH, OLFML1, OLIG1, OLIG2, OLR1, OPLAH, OPRM1, OR10J1, OR10J5, OR10P1, OR11G2, OR13A1, OR2B11, OR2T29, OR2T34, OR2V1, OR4N5, OR52K2, OR52N2, OR52W1, OR5A2, OR5AN1, OR6N2, OR6V1, OR7A17, OR7C1, OR7C2, OR7G3, OR8B2, OR8D1, OR8D2, OR8G5, OSBPL3, OSM, OTC, OTOP2, OTULINL, OXCT2, OXER1, OXGR1, P2RX7, P2RY1, P2RY12, P2RY13, P2RY14, PADI1, PADI6, PAK6, PANX3, PAPOLG, PARL, PARP14, PARVB, PARVG, PAX8, PCDH12, PCP2, PDCD1, PDCD1LG2, PDE4A, PDE6B, PDE6H, PDGFB, PEAK3, PGA3, PGA5, PHETA1, PHOSPHO1, PIGR, PIGX, PIK3AP1, PIK3CD, PIK3CG, PIK3R5, PIK3R6, PILRA, PIP, PKD2L1, PLA1A, PLA2G2C, PLA2G7, PLAC8, PLAUR, PLBD1, PLCB2, PLEK, PLEK2, PLEKHO2, PLIN5, PLTP, PMAIP1, PMFBP1, PNP, POMP, POTEI, POU2F2, PPARD, PPARG, PPEF2, PPM1M, PPT1, PRAM1, PRAME, PRDM1, PRDM7, PRELID1, PRKAB1, PRKCD, PRND, PRPS1L1, PRR5, PRRG4, PRSS8, PSAP, PSD4, PSMA1, PSTPIP1, PTAFR, PTGER2, PTK2B, PTPN18, PTPRC, PTPRJ, PWWP2B, PYCARD, PYDC1, QPRT, RAB31, RAB37, RAB39A, RAB42, RAC2, RAPGEF1, RASAL1, RASGEF1C, RASGRF1, RASGRP4, RASSF2, RBL1, RBM47, RBPJ, RCBTB2, REL, RESP18, RET, RETN, RFPL2, RGS18, RHBDF2, RHEX, RHO, RHOG, RIN2, RIPK3, RLN3, RNASE1, RNASE10, RNASE3, RNASE6, RNASET2, RNF130, RNF135, RNF144B, RNF149, RNF166, RNF175, RPA2, RPGRIP1, RPH3AL, RPS6KA1, RPS9, RPTN, RREB1, RTP3, RUBCNL, RUNX1, RUNX3, S100A12, S100A8, S100A9, S100B, S100Z, S1PR4, SAA1, SAA2, SAA2-SAA4, SAG, SAMD9L, SAMSN1, SASH3, SAT1, SBSN, SCAMP2, SCD, SCG3, SCIMP, SCN2B, SCO2, SDHD, SDR9C7, SDS, SDSL, SECTM1, SELENOP, SELL, SELPLG, SEMA4D, SEMA6B, SERPINA1, SERPINA2, SERPINF1, SERPINF2, SEZ6, SGK1, SH2B3, SH2D4A, SH3BP2, SH3BP5L, SH3TC1, SHE, SIDT1, SIGLEC1, SIGLEC10, SIGLEC11, SIGLEC12, SIGLEC14, SIGLEC5, SIGLEC6, SIGLEC7, SIGLEC8, SIGLEC9, SIGLECL1, SIRPA, SIRPB1, SIRPB2, SIRPD, SLA, SLAMF1, SLAMF6, SLAMF8, SLAMF9, SLC11A1, SLC12A3, SLC12A5, SLC12A7, SLC15A2, SLC15A3, SLC15A4, SLC16A10, SLC16A5, SLC16A6, SLC18A1, SLC18B1, SLC1A3, SLC22A16, SLC24A4, SLC25A19, SLC29A3, SLC2A5, SLC31A2, SLC35E3, SLC36A1, SLC37A2, SLC38A12, SLC43A2, SLC46A2, SLC49A3, SLC4A8, SLC51A, SLC5A4, SLC6A12, SLC6A13, SLC7A10, SLC7A7, SLCO2B1, SLFN11, SLFN14, SMAGP, SMAP2, SMG7, SMIM20, SMIM35, SMIM9, SNAI3, SNRPC, SNX10, SNX20, SNX30, SNX8, SOCS6, SOWAHD, SP110, SPATA25, SPATC1, SPI1, SPIB, SPINK1, SPINK4, SPINK8, SPINT1, SPMIP7, SPN, SPTLC2, SRGN, SSR1, SSTR4, ST14, ST8SIA4, STAB1, STARD8, STK10, STON2, SUCNR1, SULT1B1, SURF6, SVOP, SYK, SYT17, SYT6, TAAR1, TAB2, TAC3, TAGAP, TARM1, TAS2R38, TAS2R40, TAS2R41, TAS2R60, TASL, TATDN3, TBATA, TBC1D14, TBC1D3, TBC1D3B, TBXAS1, TCHH, TCIRG1, TCN2, TCOF1, TET3, TEX12, TF, TFAP2C, TFEC, TFF3, TFRC, TG, TGM3, THEMIS2, TIFAB, TIPE2, TLR1, TLR10, TLR4, TLR6, TLR7, TLR8, TM4SF19, TM4SF20, TM4SF5, TM6SF1, TMC8, TMCC3, TMCO6, TMEM114, TMEM121B, TMEM132A, TMEM154, TMEM176A, TMEM176B, TMEM202, TMEM229B, TMEM236, TMEM26, TMEM273, TMEM37, TMEM52B, TMEM71, TMEM86A, TMF1, TMIGD3, TMPRSS13, TMPRSS4, TMSB4X, TMT1B, TNF, TNFAIP2, TNFRSF10A, TNFRSF11A, TNFRSF1B, TNFRSF21, TNFRSF8, TNFSF10, TNFSF13B, TNFSF18, TNFSF8, TNFSF9, TNNI2, TPD52L2, TRABD2A, TRAPPC5, TREM1, TREM2, TREML1, TREML2, TREML4, TRIM10, TRIM14, TRIM28, TRIM50, TRIT1, TRPM2, TRPV4, TRPV5, TSGA10IP, TSPAN14, TSPAN15, TSPAN33, TSPOAP1, TTF1, TTYH1, TTYH2, TUBGCP2, TVP23A, TYMP, TYROBP, UBAC2, UBASH3B, UBXN10, UBXN11, UNC119, UNC93B1, UPK3A, USH1G, USP4, VAMP8, VANGL2, VAV1, VAV3, VENTX, VNN1, VNN2, VOPP1, VPS39, VSIG4, WAS, WBP2NL, WNT9B, ZBP1, ZC3H12D, ZDHHC19, ZKSCAN4, ZMYND15, ZNF267, ZNF296, ZNF710, ZNG1B, ZP3, ZRSR2, ZSCAN10

Column: NIHMS1794783-supplement-Supplementary_Data_1.xlsx-Mast-Unnamed_4
Genes (436): AARD, ABCB11, ACOT4, ACP7, ACSL4, ACVR1C, ADAM28, ADAM8, ADAMDEC1, ADCYAP1, ADGRE2, ADORA2B, ADORA3, ALPK2, ANKDD1B, ANKRD31, AP1S3, APOBR, AQP12B, ARAP2, AREG, ARSI, ASPNAT, ATP2B2, ATP6V0A2, BCL11A, BCL2A1, BCL2L15, BMP2K, BSPRY, BTK, C16orf54, C17orf107, C1orf162, C3AR1, CACNA2D2, CALB2, CALHM3, CASS4, CAVIN2, CBFA2T3, CCDC22, CCDC62, CCDC68, CCDC78, CCL3, CCR8, CD19, CD2, CD22, CD300LB, CD300LF, CD33, CD48, CD52, CD53, CD55, CD69, CD79B, CD84, CD96, CDC50B, CDCA7L, CDH12, CDHR1, CEACAM18, CEACAM21, CFAP46, CHI3L2, CHRM2, CHST2, CIDEB, CKAP2L, CLC, CLEC4C, CLNK, CLVS2, CMA1, CMTM1, CMTM2, CNTNAP5, CPA3, CRBN, CREB3L3, CRYBA4, CRYGA, CRYGB, CRYGC, CRYGD, CSF2, CSF2RB, CSK, CSRP3, CST7, CTNNBL1, CTPS2, CTSE, CXADR, CXCL16, CXCR4, CXorf65, CYSLTR1, CYTH4, DACH1, DCC, DEFA3, DEFA5, DENND2D, DHRS9, DNAJC5B, DPP4, DPPA3, DTHD1, DUSP10, DYNLT5, EDARADD, EDNRB, EFHC2, ELOVL7, EREG, EVI2B, EVPL, FAM124B, FAM187B, FAM216B, FAM25A, FAR2, FASLG, FCER1G, FFAR1, FLI1, FOXI2, FOXJ1, GALNT6, GAPT, GARIN3, GATA1, GATA3, GCG, GCM2, GCSAML, GFI1, GNA15, GNG2, GPAT3, GPR12, GPR141, GPR171, GPR174, GPR65, GRAP2, GRID2, GRK1, GRK7, H1-3, H2AC25, H2BC17, H3C7, HAVCR1, HDC, HHEX, HORMAD2, HOXB8, HPGD, HPGDS, ICA1, ICAM5, IKZF1, IKZF3, IL13, IL18R1, IL18RAP, IL1A, IL1B, IL1RN, IL2RA, IL2RG, IL3, IL33R, IL36R, IL40, INPP5D, IRAG2, IRF5, IRGC, ITGA4, ITM2C, JPH4, KCNH2, KCNIP4, KEL, KIAA0040, KIAA1549, KIF25, KISS1, KIT, KLHDC7B, KLHL1, KLRF1, KRT1, KRT15, KRT19, KRT2, KRT77, KRTAP2-4, KRTAP4-7, LAIR1, LAPTM5, LAT, LAX1, LCN10, LCN15, LCN6, LCP1, LEO1, LFNG, LGALS7, LIF, LILRB3, LIPK, LRP1B, LRRC27, LRRC63, LRRN4, LSG1, LTA, LTB4R, LY6G6D, MAGEB2, MAGEB3, MAGEB4, MALT1, MARVELD2, MAS1L, MBOAT4, MCMDC2, MCTP2, MILR1, MLPH, MPZL2, MPZL3, MRPL16, MS4A2, MTCL1, MYB, NDFIP2, NECAP1, NECTIN4, NFE2, NFE2L3, NHSL3, NICOL1, NPBWR1, NPY2R, NRROS, NRTN, NTRK1, NTSR1, NUTM2D, OPLAH, OR10G7, OR10H2, OR10V1, OR2AT4, OR2B11, OR2C3, OR2G2, OR2H1, OR7C1, OR8G1, OR8G5, OSM, OTULINL, OTX1, OXNAD1, P2RY10, PADI2, PADI4, PADI6, PARVB, PCP2, PDE3B, PIK3CG, PIK3R5, PIK3R6, PILRA, PILRB, PIRT, PLA1A, PLA2G2C, PLAT, PLCG2, PLEK, PPP1R26, PRAG1, PRAP1, PRDM1, PRDX4, PRKRIP1, PRR35, PRSS12, PSTPIP2, PTAFR, PTGER4, PTPN7, PTPRC, RAB27B, RAB37, RAC2, RASGRP4, RCAN3, RD3, RET, RGS1, RGS13, RHEX, RHOH, RIPOR2, RIT2, RNASE7, RNASE8, RNF125, RPGRIP1, RPL36A, RPL36A-HNRNPH2, RUNX3, S100G, S1PR4, SAMD9L, SAMSN1, SASH3, SCIN, SCN3A, SELL, SEMA4D, SEMA7A, SERPINB10, SIGLEC6, SIGLEC8, SLAMF1, SLAMF6, SLC16A13, SLC16A6, SLC18A2, SLC26A3, SLC34A3, SLC35G3, SLC36A2, SLC38A11, SLC45A3, SLC4A10, SLC6A19, SLC6A3, SLC8A3, SLC9C2, SMAGP, SMYD3, SNAI3, SOCS6, SOX2, SPATA45, SPMIP7, SPN, SPNS1, SRGN, SRP68, ST14, ST8SIA4, STAP1, STK32C, STX3, STXBP2, SULT1E1, SUN5, SVOPL, SYK, TAB3, TAC3, TAGAP, TAL1, TAS2R39, TAS2R40, TASL, TCN1, TEC, TENM1, TESMIN, TESPA1, TGFA, THOC3, TLR6, TMC6, TMC8, TMEM150C, TMEM154, TMEM176A, TMEM176B, TMEM272, TNF, TNFAIP3, TNFRSF18, TNFRSF21, TNFRSF4, TNFSF10, TNFSF11, TNFSF14, TNNI2, TOGARAM2, TOX, TPSAB1, TPSB2, TPSD1, TPSG1, TRAF3IP3, TREML2, TRIM63, TSPOAP1, TTC23L, TUBGCP2, TXK, TYROBP, UBD, UBXN10, UCP3, UGT2B10, VAV1, VAV3, VENTX, VWA5A, XCL2, ZAP70, ZFR2, ZMYND15, ZNF511, ZNF80, ZPBP2

Column: NIHMS1794783-supplement-Supplementary_Data_1.xlsx-Pericyte-Unnamed_4
Genes (71): ABO, ADAMTS5, ADCY3, ADRA2A, ANGPTL8, ANKRD65, ASPA, C20orf202, CCL26, CD36, CIMAP1D, CIMIP7, CLEC11A, CLMN, CNTFR, COL5A3, DLX6, EBF2, EDNRB, ENTPD2, FABP12, FABP4, FAM162B, FOXF1, FXYD3, FXYD6, GNAT3, GPAT2, HBZ, HEPACAM, HIGD1B, HPDL, KRT27, LIPE, LPL, LRIT1, LZTS1, MATN2, MGAT3, MRPL23, NAT14, PALMD, PCK1, PLIN4, PPARG, PRSS54, PRXL2A, RARRES2, RCVRN, RDH8, RNASE7, RNASE8, RNF186, SAPCD1, SARDH, SLC10A6, SLC25A18, SMTNL2, SOX10, SPATA22, SPMIP5, STEAP4, TCF15, TMEM100, TMEM239, TMEM278, TRPV3, VWA1, YBX2, ZFP92, ZP1
